Paper: PMC8759272
Gene lists read by software from the paper's tables and supplementary files (Rummagene). Names were converted to human gene symbols, whatever the organism studied; row order is not kept.

Column: 12863_2021_1015_MOESM1_ESM.docx-6-Transcript_Symbol; 12863_2021_1015_MOESM1_ESM.docx-10-Transcript_name
Caption: our study was illustrated in Fig. 1 (The supplementary material was provided in the **Supplementary material file**)  Additional file 1
Genes (36): SRARP, CTSF, PDLIM4, IGDCC4, TPSAB1, TNN, GAPT, SCRN1, TMEM156, GPC1, PCDHGA1, ITGB5, FRMPD1, WFDC6, SF3B3, ACTN2, SEMA3G, ROPN1B, PGM3, EPCIP, DACT2, TCEAL2, APOBEC3D, DGKG, SLC16A2, ADGRG1, PTGIS, GSG1L, PALM, DMBT1, CAVIN4, NME8, TIRAP, WNT2B, CCL22, OSTM1
